Paper: PMC12330160 (part 6 of 10)
Source: Rummagene, which extracts columns of genes from supplementary tables. Genes are given as human symbols even where the study used another organism, and not in the table's order.

Column: 12967_2025_6908_MOESM3_ESM.xlsx-DEGs_KIRC-Unnamed_10
Genes (2377): RASSF10, TRPV6, ARHGAP22, CAPN11, SLA2, PAPPA, SLC13A3, GOLGA6B, CLEC7A, HLA-DQA2, ATP4B, CPHXL, SHOX2, GSTM3, ARHGEF39, LRIT3, RASSF2, CD2, BTN3A1, INHA, SOX1, ANKRD60, LOXL2, EIF4A1, FAM177B, LY6H, CCDC194, CHST6, CNTNAP5, ARSH, TMPRSS11A, PCSK2, PPDPFL, PRSS37, G6PC1, UBE2C, GJA3, KLHL13, ANXA9, RGSL1, IGSF6, KLK13, SLC11A1, WIF1, HLA-DQB2, HSD11B2, MARCHF4, C2, SIRPB2, H4C6, GUCA1C, SCO2, MSC, LAT2, LILRA6, ATF7-NPFF, LYZ, B4GALNT2, RDH8, TFAP2B, RAB11FIP4, CD177, CLECL1, CXorf58, TRIML2, F9, SLC17A4, REG3A, ATP6V0C, BIN2, SLC2A12, PIMREG, RNF212B, HOMER1, ATP6V1B1, DDB2, RAB7B, AFP, UGT2A1, PTCHD3, SPACA3, FMNL1, RANBP3L, SALL3, ADAMTS7, SLC28A2, CCL25, PPP4R3C, RNASE10, RTP5, SCART1, CACNA2D2, CST1, TTC36, BLACAT1, ALOX5, PNMA2, PRKAR2B, TMC4, SLC16A3, HLA-G, C1orf116, GOLGA8M, MRLN, PFKP, F2RL3, PSKH2, ADAD2, C13orf42, CD3D, FKBP10, ADH1B, CSN2, HS3ST6, PSMA2, MSH5, FAM151A, FCRL3, BATF3, KCNG2, RGS5, ANKLE1, FDCSP, ITGB6, MYF5, OR4D1, PSMB9, OR10Q1, FRMD7, HHLA2, MYCN, ADH7, SSTR5, MYOZ2, EPN3, CAPSL, ANKRD33, PLCL1, NT5C1A, FAM9A, IL10RA, IL2, ARHGAP30, LRIT2, GJA8, FCRL6, BTN3A2, KSR2, KCNA4, MAGEB17, POU5F2, HOXB6, CNMD, ELOVL2, BPI, ELAVL3, SCARB1, BRDT, FRG2, CRLF2, KIF21B, LAX1, H2BC3, LY6G5B, ARRDC2, KRTAP21-3, PCSK6, TRPM8, PRR15L, SIM1, C19orf67, NMUR2, H3C7, GP6, WSCD2, MAGEC3, PNCK, CD8A, SLC9A2, PTH, SLC6A3, HMX3, KRT78, KLK7, PLSCR5, EMX1, CAV2, DTHD1, ANKRD30BL, RUFY4, PHYHD1, TRIM74, STMN2, THEMIS, ADH6, ASCL1, PRIMA1, MUC15, SCN2B, SLC18A3, IGFALS, SLC5A2, S100P, TMEM91, KIF20A, UROC1, NUPR2, MCAM, TAC1, OTOF, MYH15, NLRP5, SMIM38, TMEM213, UMODL1, TIGIT, BIRC5, OR10A3, DNAJB13, LYPD6, TBL1Y, CASP5, C1QB, TREM2, PRND, TMPRSS9, MS4A7, CLEC2B, CTXND1, KRT85, EBF2, SPC24, FLRT1, NPIPA2, PROM2, SLC7A14, SCGB1C2, PROKR2, TAS1R1, KREMEN2, HJV, POU4F1, SULT2B1, UTS2, NBPF4, P4HA3, KRT20, PIP, KRTAP5-10, SLC16A1, GPR19, SIX4, ETDA, SCGN, CDH6, CST11, ELSPBP1, MCEMP1, KPNA7, IL17REL, GRIA4, KIR3DL1, KCNK17, TUBB2B, SPDYE3, CD300A, NRK, OR1I1, PARVG, TMEM178A, CLDN14, PTPRO, NPIPB11, PLXNA4, KCNQ2, CHGA, TMPRSS11F, IFNA14, GRIK5, SOSTDC1, MOGAT2, ZBP1, LILRB3, ARHGDIB, PROZ, MAGEA12, E2F7, STEAP1B, ARX, PAQR9, GCGR, MELK, SCNN1D, DTL, UGT1A4, CAPN12, CREB3L3, AOAH, PGGHG, LRRC25, MCHR1, NPIPB4, EOMES, PTGER3, CIROZ, CSF3R, OR52K1, XAF1, FOXC1, TRPM6, C5orf46, OR4E1, TRPV5, IL9R, CNGA1, OR5A1, KDF1, PYGL, HAO2, CCDC197, CDON, ENTHD1, ECRG4, EFCAB3, TAFA4, CRISP2, C1orf87, GTF2H4, P2RX7, GLYATL1B, LSAMP, SLC14A2, DLGAP2, PMP2, SLC12A5, PPP1R1B, SLC5A11, OR1A1, SLC7A13, TBX15, SST, GDNF, P2RY10, RBBP8NL, HSPB8, PIF1, AKAP3, ADGRF3, TSHR, FAM169A, DCAF8L2, NPIPA7, PLEK, MLIP, RFX8, SOX30, KHDRBS2, H3C10, FCGR1A, IVL, HCLS1, CFAP73, CCNI2, TFCP2L1, SLC30A8, OR4D9, ANO5, MS4A4A, SUSD4, RAB42, TBX22, MYO1F, AMZ1, KIR2DS4, CLEC5A, SERPINA5, FOXA3, PSG7, OR10H5, KCNH6, JSRP1, ABCA13, RGS1, HS3ST5, PSORS1C2, TPBGL, TREM1, MFSD6L, LGALS9, CXCR6, CRYAA, CDH19, DEF6, CHKB, LMNTD1, GAL3ST2, CLCN1, PGF, GP9, PKD2L1, NECTIN4, FRMD1, VARS2, NBPF8, FGD2, HSPB7, PLK2, DLX3, SCYGR4, HLX, KCNMA1, ADAD1, SLC36A2, TM4SF19, RAG2, LZTS1, GRIK2, SLC16A7, DEFB132, CPNE4, NYAP1, FPR3, FCGR3A, PSD2, HAUS7, ADAMTS10, CENPA, BSPRY, PHOX2B, VSIG1, EBI3, TREH, PIPOX, CCDC185, STXBP5L, APLN, KLRD1, LRRTM4, CYP2B6, NDST3, NHLH1, SLC34A3, ENHO, CNGA3, DUSP26, CLCNKA, PCK2, IL2RB, LBHD2, CDH18, CST9, SCGB3A2, KIAA1210, AMPH, BGLAP, KCNE1, C16orf89, C7, C1QL4, ABCB6, EZHIP, CYS1, SPATA16, CPB2, CSF3, CYP27B1, IGFBP2, KIR3DL2, CYP3A5, ZP1, NAP1L2, HOXB5, AGAP2, H2BC14, ANKRD2, ADSS1, PLOD2, C11orf21, AIF1L, TMEM92, SGCZ, ADH1C, GPR174, DEFB118, S1PR5, MARVELD2, OLIG2, HLA-DQA1, FAM78A, WAS, CACNA1B, SLC6A1, AMELY, SLC30A10, ZIC3, TMEM196, ARG1, ANKRD62, FUT2, SPDEF, GTSE1, NUDT4B, CACNG8, PTGDR, RBM46, PLA2G7, MT3, STON1-GTF2A1L, SLC22A6, FBXO2, CCDC78, TMEM207, ADAMTS20, RLBP1, NOS1, TCF24, COL4A4, SSX5, NPHS1, TOP2A, ARL6IP4, VSIG8, NIPAL1, ISG20, ACP3, NTNG1, BHLHA15, OR1D2, PLPPR3, PNPLA1, KRT33B, CHL1, APOC1, ZNF705A, MBL2, SLC9A4, NKG7, TMEM225, CYP4F2, POU2F2, ETNPPL, SCN2A, SOWAHA, SIGLEC9, FAM246B, COL5A3, RPA4, BPIFB1, KIF4A, VWF, UBD, OR4Q2, CCDC146, CYP2J2, IL12RB2, TPSG1, CWH43, S100Z, NCCRP1, H4C5, CARMIL2, MS4A6E, DPPA3, TBX20, FAM222A, PADI3, ABAT, GFRA3, AKR1D1, AMH, OR1C1, CD37, ACAN, SLC15A2, RNF223, ACKR3, RXFP4, GAL3ST3, CYP2A7, CENPM, TMPRSS11E, MUC22, CRP, CDC45, KLK4, CHGB, S100A2, MS4A14, CRTAM, LRRC39, MPP7, PKD1L2, LGR5, PCK1, SLC26A4, TMSB10, HTR1A, MATCAP1, OR2I1, ITIH1, LAIR1, SH2D5, FOXN1, HTR6, CGN, CASZ1, SIRPB1, CHRNA1, DEPP1, GSDMC, PM20D1, CD96, SEMG2, VSIG10L2, GNLY, CD48, ABLIM3, SHOX, BIRC3, HECW1, FERMT3, SLC22A8, MAP3K15, AGR3, PRLHR, TMIGD3, SLFN12L, UNC5A, SFTPA2, CARD11, TNNT1, GRIK1, P2RY1, KCNK10, AFM, CALML3, SPI1, ADAM11, CNBD1, DIRAS1, GATA5, ADAMTS19, CPA1, C9orf152, TYROBP, SLC7A4, TERT, AKR1B10, KRT81, CFAP96, MUC12, DLX1, SH3GL2, ASIC5, ADCY2, PHF21B, TNFSF9, KRTCAP2, ADGRV1, MLC1, MMP3, NOG, WNT4, ABCA4, FXYD1, WNT7A, INHBE, TBX5, HSPB9, WFDC13, C1QTNF9B, RIPPLY1, KLRC3, SLAMF7, PTPRH, SSX3, CXCL13, MDFIC2, CLEC20A, GOLGA8A, CYP26A1, OR2T6, HORMAD1, IL21, HOXB13, HES5, CST2, PPP1R3G, NR1I3, ESRRB, GFI1, PTH1R, ARMH4, SPMAP2, PAX6, ACSF2, ZNF683, PAPPA2, PTPRN, GPR18, TTPA, LPAR5, FIBCD1, C3, FAM111B, ASPDH, OLFM4, KCNE3, GOLGA7B, PNLIP, KCNN1, GBP5, COL26A1, AADAC, NFAM1, TENT5D, LTB4R2, SLC2A3, PLPPR1, REG1A, PAGE5, HAVCR1, RSPO1, NXPH4, IRX1, IGLON5, VWA2, SIAH3, TRPA1, PRDM14, TMPRSS12, LILRB4, PDK1, PREX2, NEU4, SCN7A, REG1B, XCL1, FAM246C, TIFAB, CDH7, PPP2R2C, H4C11, APOL5, CEL, TNNI2, CDKN2A, BICDL1, ISX, TDRD6, SOX21, ST8SIA3, ANGPTL4, HLA-F, SLCO1A2, ARL4D, HAL, ADAMTSL4, TJP3, DDN, GOLGA8B, PEG3, UNC13D, ALDH3B2, TLR7, DAZ1, OLFML2A, EPCIP, C5orf47, GAS1, PATE1, PDGFD, AGTR2, ZNF716, SLFNL1, LMX1B, ETV7, EN1, PANX3, SLC37A2, KLK6, EHD2, SAA2, CCL5, C4orf54, ITGAD, PRSS48, MCM10, RPRM, USP44, RS1, CD1A, ITPKA, IGSF11, DDI1, SLC22A7, NCR1, CD1D, MSLN, NCAPG, CTSW, RDH12, BIRC7, C2orf92, SLC14A1, KRT34, SLC7A3, CHAT, ARGFX, GCM1, ADAMDEC1, PCDH15, HAMP, CTSV, KLRC2, CFAP77, PSAPL1, OBP2A, GPC5, SLC27A6, SPTA1, TSPY2, MYBL2, GPM6B, AHSP, LAPTM5, MYOCOS, MEP1A, FSTL4, HTR3D, HJURP, PRKCG, MTCL1, PCDH17, CYLC2, C20orf203, SLC9A9, KCNJ1, SLC35G3, LHFPL2, SMIM9, SPINK5, ATP1A3, ABCC12, NKX6-2, CRHBP, OR52A1, ADIG, SMTNL1, CTXN3, KCNT1, GZMK, XAGE2, DCAF4L2, LST1, TNNI3, LILRB1, GDF3, ESM1, SKA1, KCNMB2, IL20RB, HDAC10, MAPK8IP3, TAGAP, DCN, KIAA0319, OTOG, HLA-DPB1, MS4A15, OR9A4, CLEC12A, KIF18B, AGRP, FSHB, LGALS4, KCNJ9, PCDH9, IL12RB1, SMC1B, CRISP1, PALD1, FAM163A, DOK7, DCLK1, NCOR2, AZU1, PLA2R1, OR6N2, HAPLN1, SCN1A, KRT36, POU3F4, C3orf85, FNDC11, NEUROG3, H2AC14, NPY5R, CRACR2A, FCRL2, GAS2L3, PLA2G4F, PHYHIP, ALX1, GLDN, ATG16L2, CXCL17, GAD2, GABRP, ZIC5, IL2RG, PPP1R1A, IL36B, PROX1, IL4I1, PTGER1, TRPM2, LIN28A, SP7, PADI2, EPS8L3, A3GALT2, STRC, CDH4, NOD2, NRG3, CACNA1S, SLC12A3, MELTF, C14orf180, FABP2, AP1M2, FMR1NB, H3C11, FOLR3, VAV1, SLC29A4, C11orf86, HPX, HHATL, TUBB3, OR6Y1, MAL2, H2AC13, DCSTAMP, NR0B1, GABRE, MMP13, MAPK4, POU5F1B, GABRG3, SACK1E, ZPBP, TAT, PPFIA4, DPYSL4, CLDN9, BATF, SAA4, BCL2A1, CPB1, BDNF, CAMK2A, ZNF98, SIGLECL1, CLIC5, FGFBP1, DEFB1, SCARA5, GGACT, KLK5, TMEM45A, IFNA7, ATP2B3, LILRA4, GTSF1L, CXCR3, FEZF2, SPARC, PI16, IGLL1, PLPP4, NDUFV2, CLDN10, TMPRSS2, DLGAP5, DLX2, FBP1, MT1H, CBLN4, CELA1, FGF9, HOXB9, C3AR1, UGT2B17, PKHD1L1, CATSPER4, ZNF395, ENO2, PCDH11X, MGAT4C, ERBB4, PLG, WFDC10B, TMPRSS4, KCNV2, CKAP2L, DACH1, MROH2A, SIGLEC8, H4C2, KLK2, CARD18, CT55, DPP6, CYP4F3, GHSR, LYPD6B, FXYD4, GMPR, PRR27, WNT9B, BSND, CYP17A1, ACOT12, PSG6, SERPINA2, LRRC71, ZNF728, GABRA4, TSPAN8, PLK5, BTBD16, CD5, ATP2A1, PAK6, SPRR2A, FER1L6, ICOS, MYMK, SAP30, DNMT3L, CCL4, NLGN1, WT1, TMPRSS11D, CDC50B, CPA4, PRTN3, TRIM63, CD300C, BTG4, SERPINC1, VASH1, IQGAP3, OTOA, HMGCS2, IGSF5, ACKR2, TRPM5, SLFN14, SLC25A47, TCN1, PLAAT2, SLC10A1, NETO2, SLN, AIPL1, SKA3, KIR2DL1, APOLD1, F11, RIMBP2, KRTAP17-1, ATP8B3, TPRG1, PSG2, DLX5, RGS6, COL4A5, PFN3, BMP10, ERVMER34-1, CDK5RAP3, CTHRC1, NKX2-5, PRRT1B, HMX2, CUZD1, OXGR1, B4GALNT1, CDHR1, ITGB2, PRDM7, IRF4, CCDC177, IGL, TLR8, HOXD13, CD80, ABHD14A-ACY1, UNCX, GCG, PLEKHN1, GPC3, H2BC7, CLEC1B, ADGRF1, PCARE, SEZ6L2, GADL1, TMEM52B, OR51C1, MT1F, SRGAP3, SSX1, STX19, STC2, CRYGS, TRIM40, SEMA5B, CD72, SMIM18, AGBL4, SLC16A6, DMRT3, ADM, KIF4B, RAP1GAP, PLIN2, GALNT3, SLC1A3, BARX1, MPPED2, VSX1, GAPT, MTNR1A, ERICH4, CCSER1, GALP, LPCAT1, H2AC12, TFAP2C, RASD1, VTCN1, RHOH, STRA6, H2BC10, SMIM5, CRIPTO3, THBS4, HTR3C, PRRG2, POU2F3, INSRR, CCL20, LY9, OR2AT4, STMN3, PCDHB1, COBLL1, HPCAL4, TMPRSS15, CLDN11, MYO1G, KRT72, NPY2R, LBP, DNASE1, CLVS1, SASH3, PDIA2, IGFBP1, TMEM72, SRY, NETO1, FBXO39, OR56A3, GAL3ST4, DNASE2B, PPP1R14D, LSP1, SEZ6L, COXFA4L2, LTB4R, ANLN, GIMD1, NMU, E2F1, LGI4, DEFB127, TMC8, GNGT1, FUT3, MYEOV, KIRREL2, GMNC, OR8A1, DOC2A, TINCR, DLK1, SLC22A10, HMHB1, ALPK2, SIGLEC1, CD70, KNG1, DEGS2, SRL, S100G, GP2, GZMH, GLRA1, SLC2A14, KASH5, MICALL2, KCNH3, IGLL5, GSG1L2, ESRRG, SPDYC, PAEP, SUCNR1, RNF150, CSTA, ITK, APOL1, IQCF6, LOC102724971, AIM2, ABCB11, CA9, KCNJ2, RHEX, MRO, MMP16, LRRC19, RASD2, WNT1, SLC30A2, SFRP1, RPTN, TNNI1, HSPA2, IRF9, CFTR, STRIT1, IGSF10, MIOX, HOXB1, CXCL11, GPR35, RNASE2, PABPC1L, CAV1, DHPS, RNASET2, NFKBID, OR1B1, BRINP3, VIM, AQP2, GALNTL5, TDRD5, IL21R, CCDC181, OR12D2, FLT1, KCNJ13, TYRO3, TCF21, ANGPTL1, KCNK13, ARC, LGALS12, CD33, IL32, STAMBPL1, LOC102723407, CCNP, PIK3C2G, OR4N2, AQP3, KRABD3, TENM1, PTTG1, MAGEE2, ALPI, ESRP1, SPNS1, APOBEC3C, HLA-DQB1, PPP2R2B, CCDC160, CRNN, UTS2R, CLDN16, OMG, H4C13, GPR50, AKAP4, TMIGD2, TMEM229A, DQX1, WEE2, DUSP9, MUC5B, SLC6A17, SULT4A1, KCTD19, P2RX3, ZDHHC22, CPT1B, NT5DC3, NKPD1, CDK18, CPPED1, NHLRC4, AQP5, TYMP, TYRP1, CYFIP2, PTHLH, GPR150, PLA2G5, ADGRE1, CYP21A2, PRR7, CASR, NLRC5, SERPINB13, CTAGE9, ZNF831, FAM171A1, MAFA, VAT1L, CLEC2D, CHIT1, ZNF488, PDCD1, CBY2, MRAP2, SLC4A1, UCHL1, PSAT1, SFTPA1, PLAC8L1, CCR6, H1-6, CPAMD8, DCXR, ADAM7, CD6, ASPM, MCIDAS, TMEM145, PFKFB4, EPCAM, KERA, SFTPB, LCP1, MTURN, BTG2, ACTL6B, EIF4EBP1, NKX2-8, AQP9, VSTM2A, SLC22A13, SVOPL, SYNGR4, FGF21, QRFPR, LRRN2, SLC4A9, FFAR4, CFHR2, CIB4, CD180, KLRF2, PRODH2, RAB3B, SPTBN2, MAB21L4, LHX8, COL8A1, PFDN5, CT45A1, PCP4, ENPP3, FAM81A, LHX1, RETN, MSH4, EDA2R, ZNF705G, LY86, SLAMF8, NPIPB3, C1QA, CCNL2, C5orf58, PRR20G, MT1HL1, LRP1B, MYH6, SLC16A5, LGSN, ADORA3, GJA1, OR51D1, MPP2, AMY2B, PLPPR5, ALDOB, SPAG4, PRR35, ROS1, ALDH4A1, MARCO, TNFRSF9, TMEM233, ITLN2, NMRK2, GRM4, RGS20, CYGB, HK2, OOSP2, CD52, CRX, C1orf162, TPH2, NEUROD4, TREML4, POLQ, PRSS22, GPAT3, SH2D1A, FGB, HMOX1, COL11A1, SLC60A1, FLT3LG, AQP7B, ATP6V0A4, LAG3, HP, SIRPG, MMP25, E2F8, MBOAT4, H1-5, GBX2, TIPE2, TBPL2, TCIM, NFILZ, FOXL2NB, KLHL1, HCRTR1, PRAME, RNF43, CER1, MAP7D2, CDT1, OR6C68, ONECUT3, NRXN1, RGL4, PRELID2, CD5L, ANK1, SPHKAP, ATP1A1, CLMB, MMP12, CXCL9, RAD54L, CHRND, OR10A6, PRR11, TEX15, ITGAX, SPATA31G1, TBX21, NCKAP1L, FREM1, UGT1A10, SAGE1, TCEAL6, OVOL2, KRT24, CD84, OVCH2, SERTM2, NR0B2, SCNN1G, STATH, MILR1, SYNE4, LRRC2, DNER, BEST4, H3C12, SLC9A3, CD8B, IFITM5, CDC6, KLRK1, KLHL14, HOXC12, APOBEC3H, MT1G, ST6GAL1, CSN3, OR51E2, MUC16, SPIC, NME8, PRF1, FAM9C, CDH8, ACRV1, GDF6, ANGPT2, MGAM2, ADAMTS4, CD244, CDH9, CDK5R2, PGA5, HLA-DOB, GSTA3, OSCAR, CCL18, NNMT, SH2D2A, CCDC154, PLA2G4D, FABP6, MS4A4E, NKX2-3, BMP6, HMGA2, UHRF1, DPT, KRT40, ABCC3, DLL4, POU5F1, ITIH3, HS6ST2, NKAIN1, ZIM2, CIMAP1B, CALCA, WDR97, SLC5A5, PAH, EHF, SPATA31D1, KCNB2, SYT7, FCGR2A, TF, TRIM75, EPGN, SERPINA7, ODAM, NMB, FCRL5, CA1, PERM1, ABCA8, DNAJC5B, CDCA7, RPE65, SYN2, SIGLEC10, IL26, EGF, SEC14L3, EPYC, C1QC, CLEC12B, PSG9, MS4A6A, BRINP2, OVOL1, C1QTNF6, GHRHR, PCLAF, PRRT2, INHBB, PIEZO2, THEMIS2, SPTB, MSMB, KIF14, SEMG1, SPINK4, IL2RA, RNASE3, SPMIP5, CLEC19A, EFNA3, VGLL1, FAM153A, TTC29, SNX20, SELPLG, IL11, CGNL1, CDC25C, LHX2, MMP9, RASAL3, HOXB8, MAP4K1, SERPIND1, C11orf16, DMP1, ARID3C, NUDT10, SH2D6, KRT77, TEX13C, RBP3, PAGE2B, AURKB, PLXDC1, SNAP25, SLCO1C1, NPIPB13, LRRC3B, KRTAP5-7, C4orf50, HSF4, OR2M3, SERPINA12, DCLK3, CD27, LILRB2, NPAP1, CLEC4M, PTCRA, SLC44A4, SLC6A19, GAL3ST1, GABRD, SERPINA4, C22orf42, PLAU, GPR12, LZTS3, E2F2, OR2A4, CAVIN3, SIM2, NPHS2, SLC25A25, SLC17A2, TGM5, PSG3, TNFSF13B, SEPTIN14, COL6A5, OPALIN, VEGFA, ST8SIA4, H4C3, SCG2, RIMKLA, TH, GPSM3, RUMY3, DPEP2, CLDN19, PTPRQ, SEPTIN5, TRPC5, IL22RA2, FYB2, FAM193B, MCCD1, NEXMIF, CENPF, FOXG1, JAK3, GNRH1, WNT7B, ATP2C2, NLRP10, KRT33A, KLRG2, SLC45A2, RAET1L, BHLHE41, UPP2, OR52A5, PRR15, VCAN, PRSS53, SCN10A, KISS1R, PLP1, CEACAM20, CLEC3A, CP, SORD, NOS1AP, TROAP, GLDC, NOTUM, MYBPH, FMN2, LRRC52, ERFL, ANXA4, SCNN1A, CXCL5, CDH16, SLC12A1, CD300LF, ATG9B, KCNC1, RAB25, PLEKHB1, TRIM9, RASL11B, HTRA4, IGFN1, FOXE3, GPR141, DEPDC1, PRDM16, MYH7, OR5H1, TUBAL3, SULT2A1, DHRS9, GPR15, SLC6A15, GRM8, CD247, WNT8B, CGREF1, TGFBI, DPEP1, SAG, TNIP3, SOX11, ALB, TENT5B, TMEM74B, SLC26A7, AVPR2, CARD14, MKI67, COL1A1, NCF1, IGFL2, LAIR2, FABP7, OPN4, PAX9, CALB1, MUC17, NDC80, CTNNA2, HCK, PRSS57, SPATA21, GLOD5, IKZF3, SLC5A1, OR52N4, LCP2, TNFSF14, PLCB2, OPRM1, ADCY8, IYD, NR2E1, MS4A18, CDK3, PODNL1, XCL2, KCNK9, DSG3, CACNG2, SEMA6A, STAC3, REELD1, TP73, B4GALNT4, OR56B1, PNMT, APOA4, HELT, EGLN3, RALYL, TNNC1, MYO1A, PLEKHG4, SLAMF9, DIO1, NUF2, FGF1, CXCL10, APELA, CILP2, COL5A2, ARRDC5, IFNG, CORO2B, TACR3, OR8K3, SCD, BTNL9, MUC3A, ZNF80, COL17A1, HS6ST1, MAP3K7CL, SIT1, CBLN2, WNT10B, TLCD3B, NKD1, TMPRSS6, DAND5, SORCS1, HK3, STRA8, CCL4L2, CPA6, PRR33, SLC4A8, ENPP6, MUC6, DDIT4, OLFM3, PAQR6, HOXA13, CNKSR1, COL23A1, FAM3B, AADACL4, ABHD17C, CES4A, CAPZA3, MOGAT3, GJC1, L1CAM, KIF5A, PLD4, NELL1, TMCC1, CTSE, TPPP2, DTX1, CCER2, MC2R, KIAA0408, NEK6, EDDM3A, SDS, PRDM1, PILRB, HTR3B, SRARP, SLCO1B1, OR51E1, ORM1, CACNA1F, SLC13A2, ADAM29, KIR2DL3, C1orf141, MUC13, GATA3, FCHO1, ANKRD63, FCGR2C, GREM1, RNF113B, DIRAS2, LHX9, MNX1, GZMA, COL9A2, GOLGA6L2, XPNPEP2, SH3GL3, RFX6, FABP1, COL21A1, CNTN1, FCER1G, SPN, COL4A6, OR2H1, TNS4, GIP, GRK1, ENTPD3, RAB33A, SLC1A6, LMO3, B4GALNT3, EFCAB8, SLFN13, SFTA2, ANKRD34B, FCRL4, LSMEM2, TMEM179, PPP1R36, SIGLEC12, HILPDA, TBC1D3D, PLEKHG4B, OR6N1, SLC5A7, ACKR5, WNK4, GGT6, CALY, RBM11, CCDC88B, SFXN2, PADI1, LRRC74B, TGFBR3L, ORM2, MAP6, MECOM, IFNK, SNTN, TUBA3D, FBLN7, SATL1, PSG1, CA6, PGLYRP2, CD7, SOHLH1, LINGO2, PITX1, AGBL1, KLRC4-KLRK1, APBB1IP, BLID, CPNE6, LCN1, FN1, HRH2, GPR62, PATL2, TNFRSF4, ITGAL, SERPINA9, MATK, PRL, DNAH11, DPEP3, LTA, MTCP1, TMEM174, PAGE2, TNFSF11, CLVS2, TIMP1, CR2, OR2B6, CPNE7, CDHR4, TACSTD2, H4C4, CTAGE6, PIK3R5, PSG8, OR1G1, GABRG2, IL36RN, MROH9, TNNT2, IL27, ADAM8, NOL3, CHSY3, KRT32, TFR2, TUBA3C, PITX3, TNFRSF14, GABRA2, ASB15, KLHL6, MGARP, NEUROD2, MSR1, TTC24, LHCGR, ALDOC, LAD1, C3orf22, WDR49, PHKA2, DCST1, OTOGL, PMFBP1, SAMD3, BMP7, CCL11, CLSTN2, TMEM45B, LRAT, MXD3, OR5V1, TMEM132C, SYT8, ADGRA1, SHBG, CFAP74, C4BPA, SORCS3, KIAA1549L, COL6A2, TESPA1, LGALS14, HRG, ADD2, CAPS, GATM, P2RX2, KIR2DL4, HAPLN3, OOSP4B, NTSR2, TRIM72, NDNF, CCN5, SPINK7, C1QL1, PDILT, IRX2, HPD, H2AC20, TAAR5, PF4V1, KCNE4, CIMIP1, H3C2, DAZL, C8A, SHISA3, OR10A2, YPEL4, SIX1, RTP2, PKMYT1, SLC7A8, FXYD3, DAOA, TBR1, SPTSSB, SLC22A16, BAAT, TPX2, ALDH6A1, CALHM6, LYPD4, HLA-DPA1, DLK2, PPEF1, IBSP, GOLGA6L7, TMEM238L, CD200R1, FOXJ1, CSAG1, LGI2, HS3ST2, C1orf226, MAGEB1, ZAN, JAKMIP1, MZB1, SMIM31, RSPO4, SOST, RAC2, ANO4, UBASH3A, MYO3A, TOX3, AGMAT, SLC47A2, KCNJ10, LDHD, CORO1A, PARP15, MAN1C1, CSPG4, TBC1D10C, F13B, RNF175, CFAP95, SCGB2A1, ATP12A, NPTX2, ADAMTS15, SLC52A3, H2BC13, OR4K2, CHRNA6, CD36, SPINK6, GSG1L, SAPCD1, SLC4A11, DLX4, VWCE, GLRA3, ATP10B, DDX25, MOG, EPB41L4B, SLC34A1, ADAM2, ATP2B2, KCTD8, ADA, HPCA, CRYZL2P-SEC16B, APOBEC3G, S100A14, LIPI, PRR18, LAT, FASLG, C8B, PDCL2, PSTPIP1, LINGO3, EPO, SLC17A9, LOX, VWA3B, CTLA4, CADM3, GRM1, PRSS35, IKZF1, SLC38A8, CASP14, SLITRK3, ITLN1, HPSE2, UCN, NXPH2, ITIH4, DACH2, CCNA2, ASS1, DMRTC2, DOK3, HEATR9, CBLC, CYP2A6, LYZL1, FAM181B, SAA1, DAO, OR9Q1, SPRR1A, CLUL1, HCRTR2, SLC22A12, PYHIN1, CADM2, FRG2B, NPFFR1, H2AC16, H2BC17, AQP8, CDH23, NUAK2, TMEM255A, ASPNAT, SHISA2, CYP1A1, TSPAN16, SEMA6D, MYLK3, TEX11, ABCB4, AICDA, CA10, SLC17A3, BTK, NEIL3, PLA2G2D, PPP1R3C, ANK2, CHP2, CBLN1, IDO1, CRIPTO, LGALS1, PIWIL3, CD3G, IFI30, DMRT1, CREG2, CCND1, GUCA2B, SERPINE1, SACK1B, ZNF804B, MYT1L, CD86, LAMA4, ERMP1, EFHD1, PTPN22, KRT6B, SIRPD, FATE1, FGF10, SSC4D, CKM, GRHL2, SCNN1B, PSORS1C1, CHI3L2, PLEKHD1, TRAT1, ANGPTL8, AANAT, C7orf33, FGA, ADAMTS16, RBP2, COX4I2, KCNJ12, TNNT3, NKX6-1, ROPN1L, RELT, EYA4, UGT2B15, PIK3R6, TNFRSF18, LRRC14B, ZP2, CLCNKB, MRGPRF, H1-4, UGT2B10, TDO2, MAL, AHNAK2, LIPH, SMIM23, MYH13, FRG2C, ALOX15B, PRG2, CRB2, IGF2BP3, GZMB, IGFBP3, CABP7, NPIPA3, UPK1A, CD3E, MYO3B, RTL1, CXCR4, OLFML2B, TCEAL2, TFAP2D, RNASE9, CNTN5, HSD3B7, ARHGAP33, AVPR1B, FAM217A, TNFAIP6, FGL1, PDGFRA, SMIM43, CCDC144A, CCR5, PRAM1, CHRNA4, CDCA2, PRSS38, CDH3, PIK3R2, ABCA12, TMEM271, CLDN8, SLC10A6, FMO5, RUNX3, DNTT, AKR1B15, OR56B2, ANKK1, ADAMTS14, SLITRK5, SPP2, SPINK13, CEP55, KCNU1, DOCK2, SCG3, REEP6, TAGLN3, FGG, FAM167A, ZAP70, GRIK3, TBC1D3B, ABCB5, ADAM18, PLGLB2, KRT25, HES4, CCR8, TREML1, MOXD1, FOXM1, VCAM1, CDSN, F2, BARX2, NPIPB5, CYP2D7, BUB1, PDE1A, UMOD, CA8, SLAMF6, KLK12, CFHR5, PLCZ1, CATSPERD, COL5A1, DGKD, SYT5, GPR15LG, TRIB3, ELF5, DNASE1L3, ASPHD1, UBAP1L, NLRP13, GPR31, MASP1, RRM2, CHAC1, TMEM61, ARHGAP9, CST7, GPR22, DLX6, NUTM1, AMELX, RPS6KA6, FAM216B, CSRP3
